Paper: PMC7689793
Source: Rummagene, which extracts columns of genes from supplementary tables. Genes are given as human symbols even where the study used another organism, and not in the table's order.

Column: GCC-59-697-s001.xlsx-S1_Shared_rare_variants-Unnamed_1
Caption: two generations. Twenty‐two rare variants were shared by the three patients (Tables 1 and **S1**)  Supplementary Table S1 . All rare variants shared by the three individuals from whole‐exome sequencing data Supplementary Table S2: Digenic inheritance of MSH6 and MUTYH variants  Click here for additional data file
Genes (22): CUX1 MUTYH NMRK1 TRIP6 FAM194C LTBP2 DNAH5 GAL3ST3 SORL1 NLRC5 PDP1 ZNF783 CIMIP1 MSH6 GAPVD1 INTS5 RYR3 DAPK2 EBNA1BP2 TESK2 ELAPOR2 CAPN9
